Gene lists read by software from the paper's tables and supplementary files (Rummagene). Names were converted to human gene symbols, whatever the organism studied; row order is not kept.

Genes (7): IL10 IL5 IL1B IL6 TNFRSF11A TNFSF11 IL17A
Column: 12979_2020_Article_202.nxml--Cytokine
Caption: Immature T cells can differentiate into Th**1**  Role of Treg cells and Th17 cells cytokines in osteoimmune systemIL-1IL-5IL-6IL-10IL-17IL-35RANKRANKLGM-CSFIFN-γTGF-βTNF-α

Paper: PMC7557094
